Paper: PMC6321531
Source: Rummagene, which extracts columns of genes from supplementary tables. Genes are given as human symbols even where the study used another organism, and not in the table's order.

Column: ijms-19-04064.nxml--Surface_Marker
Caption: of MSCs surface marker expression for both canine and human cells are reported in **Table 1**  Surface marker expression of cADSCs and hADSCsCD29CD44CD73CD90CD105CD14CD34CD45
Genes (7): NT5E CD34 PTPRC ITGB1 CD44 THY1 CD14
